Gene lists read by software from the paper's tables and supplementary files (Rummagene). Names were converted to human gene symbols, whatever the organism studied; row order is not kept.

Genes (8): C12orf57, C2, C3, C4A, C5, C6, C7, C9
Column: main.nxml--Cmpound
Caption: binding stability of the complex through calculating the free binding energy. As shown in **Table 3**  Contributions of various energy components to the binding free energy (kcal/mol)SinefunginC1C2C3C4C5C6C7C8C9C10

Paper: PMC9385381
